Paper: PMC13619105
Gene lists read by software from the paper's tables and supplementary files (Rummagene). Names were converted to human gene symbols, whatever the organism studied; row order is not kept.

Column: v1.xml-Table_1-CHD_protein
Genes (7): CHD5, CHD3, CHD4, CHD8, CHD2, CHD1, CHD7
